Gene lists read by software from the paper's tables and supplementary files (Rummagene). Names were converted to human gene symbols, whatever the organism studied; row order is not kept.

Genes (85): ANG, AREG, AXL, BMP2, BMP6, CCL1, CCL13, CCL2, CCL20, CCL25, CCL26, CCL3, CCL7, CD55, CD9, CSF1, CSF2, CSF2RB, CSF3, CXCL1, CXCL11, CXCL12, CXCL2, CXCL3, CXCL5, CXCL6, CXCL8, EGFR, EREG, ETS2, FAS, FGF2, FGF7, GDF15, GEM, GMFG, HGF, ICAM1, ICAM3, IGF1, IGF2R, IGFBP1, IGFBP2, IGFBP6, IL13, IL15, IL1A, IL1B, IL6, IL6ST, IL7, INHA, INHBA, IQGAP1, ITGA2, ITPKA, JUN, MIF, MMP1, MMP10, MMP12, MMP13, MMP14, MMP2, MMP3, MMP7, MMP9, NGF, PECAM1, PIGF, PLAUR, PTGES, RPS6KA5, SERPINB2, SERPINE1, TGFB1, TIMP1, TIMP2, TNFRSF10C, TNFRSF11B, TNFRSF1A, TNFRSF1B, VEGFA, VEGFC, WNT2
Column: NIHMS1511524-supplement-Sup_Table_4.xlsx-SASP-Supplementary_Table_4a_Gene_list_used_in_GSEA_for_SASP_85_genes
Caption: as pathways. v-vi, significantly changing genes in the IFN-I and SASP gene sets (see **Supplementary Table 4**)

Genes (50): ADAR, BST2, CASP1, CAV1, CXCL10, EIF2AK2, IFI16, IFI27, IFI30, IFI6, IFIH1, IFIT1, IFIT2, IFIT3, IFITM1, IFITM2, IFITM3, IFNA1, IFNA2, IFNA4, IFNAR1, IFNAR2, IFNB1, IFNE, IFNW1, IRF1, IRF2, IRF3, IRF5, IRF7, IRF9, ISG15, ISG20, JAK1, JAK2, MAL, MET, MNDA, MX1, MX2, MYD88, NOS2, OAS1, OAS2, RIGI, STAT1, STAT2, STAT3, STING1, TNFSF10
Column: NIHMS1511524-supplement-Sup_Table_4.xlsx-IFN-I-Supplementary_Table_4b_Gene_list_used_in_GSEA_for_IFN-I_50_genes
Caption: as pathways. v-vi, significantly changing genes in the IFN-I and SASP gene sets (see **Supplementary Table 4**)

Paper: PMC6519963
